Gene lists read by software from the paper's tables and supplementary files (Rummagene). Names were converted to human gene symbols, whatever the organism studied; row order is not kept.

Genes (13): HR IL7 IL6 IL4 IL10 CCL5 IL9 IL13 CCL2 IL2 IL17A VEGFA CXCL10
Column: main.nxml-Table_3-Cytokine

Paper: PMC11176841
